Gene lists read by software from the paper's tables and supplementary files (Rummagene). Names were converted to human gene symbols, whatever the organism studied; row order is not kept.

Genes (11): CD19 MRC1 PROM1 PECAM1 CD8A GYPA CD4 NCAM1 CD14 CCR2 MCAM
Column: jah3-3-e000743.pdf-14-CD34

Paper: PMC4309104
